Paper: PMC10189774
Gene lists read by software from the paper's tables and supplementary files (Rummagene). Names were converted to human gene symbols, whatever the organism studied; row order is not kept.

Column: Table_1.docx-1-Unnamed_0
Caption: Chi-squared test or Fisher’s exact test. For continuous variables with a skewed distribution ( **Table S1**)  Click here for additional data file
Genes (6): CD36, CPT1A, GLS, SLC1A5, SLC2A1, SLC2A5
